Paper: PMC8983735
Source: Rummagene, which extracts columns of genes from supplementary tables. Genes are given as human symbols even where the study used another organism, and not in the table's order.

Column: 41598_2022_9437_MOESM8_ESM.xlsx-Table_S28-Unnamed_2
Caption: abundant in EFA + CLA than in CTRL (Fig. 2E, Supplementary S2, Supplementary Table **S28**)  Supplementary Tables S28–S31
Genes (13): APCS, PRG4, APOC3, IGFALS, MGP, HBB, APOA4, SCN2A, PCYOX1, FLNA, APOA1, TTR, APOC4

Column: 41598_2022_9437_MOESM7_ESM.xlsx-Table_S24-Unnamed_2
Caption: between the treatment groups at day 1 PP is given in Fig. 2D (Supplementary **S7**)  Supplementary Tables S24–S27
Genes (15): PCYOX1, APOA1, F7, F9, LGALS3BP, APOC4, COMP, APOC3, APOA4, HBB, F10, CPA1, PROZ, SCN2A, PROC

Column: 41598_2022_9437_MOESM1_ESM.xlsx-Table_S1-Unnamed_1
Caption: at least two unique peptides were identified in plasma at each individual time-point (Supplementary **S1**)  Supplementary Tables S1–S2
Genes (197): HSPG2, SERPINA1, CLEC3B, TUBA4A, THBS1, LCN2, IGFBP2, C9, F8, TUBB, F2, LGALS3BP, APOA1, LUM, PCYOX1, APOF, PAEP, MYH9, IGFALS, ADIPOQ, CP, COLEC10, COLEC11, SERPINF1, LRP1, MMP19, MYOC, PAPLN, CFI, CPN2, C6, SERPINA5, APOD, PROS1, EEF1A2, KNG1, HSP90B1, QSOX1, APOC4, PLTP, ASPN, HRG, APOM, VTN, HABP2, CDH1, CDH5, SVEP1, PCOLCE, C1R, EFEMP1, CAT, CHIA, PRDX2, AMY2B, JCHAIN, SPARCL1, PGLYRP1, RNASE4, LRG1, PROZ, SERPINA7, C2, PON1, RELN, F13B, MMP2, ILK, TGFBI, MGP, MASP2, F11, BMP1, OLFML1, FGB, AFM, CLU, CPS1, GPLD1, FBLN5, FGG, CSN3, AHCY, SERPINA10, CDH6, PGLYRP2, ADAMTSL4, GC, APOA4, POSTN, MASP1, HSPA5, SERPIND1, MBL2, C1S, SCN2A, ADH1C, FN1, F9, RRBP1, HSD17B6, GSN, HP, SPP2, F10, F13A1, KIF27, PROC, TTR, APCS, SERPINF2, FGA, MST1, CD14, PLOD1, CD5L, C1QC, P4HB, CRP, CFHR5, C4A, ITIH4, CPN1, AHSG, FGL1, COL18A1, HPX, ANGPTL3, C7, FBLN1, ACTN4, C4BPA, F7, C8A, C8G, CFB, CSN1S1, C8B, C5, APOB, ALDH2, VWF, CPB2, CPA1, ECM1, ORM1, AZGP1, EFEMP2, PSMA1, F12, A1BG, PIGR, APOE, TUBB1, PYGL, ASS1, ADAMTS13, A2M, APOA5, RBP4, FLNA, SHBG, APOH, ITIH3, PRG4, GPX3, APOC3, COMP, C1QTNF3, KLKB1, HGFAC, ITIH2, NID1, LTF, C1QB, AGT, C3, VNN1, KIF12, GSTA5, CFD, SERPINC1, EPHX1, ALB, TPM4, LCAT, OIT3, ACSM1, LBP, ITIH1, SAA4, C1QA, THBS4, APMAP, HBB, TLN1, GAPDH

Column: 41598_2022_9437_MOESM5_ESM.xlsx-Table_S19-Unnamed_3
Caption: + CLA supplementation as compared to the CTRL group (“overlapping proteins”) (details in Supplementary **S5**)  Supplementary Table S19
Genes (29): F13A1, APOC4, F7, TTR, EPHX1, APCS, PROC, APOC3, COMP, MGP, AHCY, F9, PRG4, PCYOX1, PROZ, F10, APOA1, LGALS3BP, SCN2A, LRP1, ASS1, FLNA, CPA1, GAPDH, HBB, IGFALS, APOA4, C2, GPLD1

Column: 41598_2022_9437_MOESM9_ESM.xlsx-Table_S32-Unnamed_2
Caption: the EFA + CLA group as compared to the CTRL group (Fig. 2F, Supplementary **S9**)  Supplementary Tables S32–S35
Genes (13): LRP1, APOA4, APOA1, F13A1, EPHX1, APOC4, CPA1, PRG4, APOC3, SCN2A, C2, AHCY, GAPDH

Column: 41598_2022_9437_MOESM6_ESM.xlsx-Table_S20-Unnamed_2
Caption: the PPAR signaling pathway, fat digestion and absorption, and cholesterol metabolism (Fig. 2B, Supplementary **S6**)  Supplementary Tables S20–S23
Genes (6): GPLD1, ASS1, APOA1, APOC3, PRG4, APOA4
